Paper: PMC12065878
Source: Rummagene, which extracts columns of genes from supplementary tables. Genes are given as human symbols even where the study used another organism, and not in the table's order.

Column: 42004_2025_Article_1531.nxml-Table_1-Unnamed_0; 42004_2025_Article_1531.nxml-Table_2-Unnamed_0; 42004_2025_1531_MOESM2_ESM.pdf-1-Gene_Name; 42004_2025_1531_MOESM6_ESM.xlsx-rPSL-Gene_Name; 42004_2025_1531_MOESM6_ESM.xlsx-Tissue_Biological-rPSL-Gene_Name; and 1 more
Genes (42): ITGAV PFN1 IL6 TIMP2 CXCL10 EGF IDO2 TGFA TIMP1 S100A9 C1QC CYP1A1 PDGFB CYP1B1 PLAUR CDX2 TNF ITGB6 KLK3 KYNU ITGB1 CXCL8 MMP3 BTC KMO CXCL12 TDO2 TNFRSF1A CEACAM5 MIA MMP9 KRT20 CPQ MUC1 S100A8 IDO1 QPRT PTEN MMP2 IL1B AADAT TP53

Column: 42004_2025_1531_MOESM4_ESM.xlsx-rPSL-Gene
Genes (248): RPL17 CXCL12 MMP9 KRT20 DNAJA1 ALDH3A2 KYNU MTHFD1 CYP1B1 UGGT1 CNN3 TGFA MYL6 SDF2L1 ACTA2 VEGFA ENO1 KRT1 HNRNPH1 NID1 LOXL3 HGH1 H2AC11 HBB TUBA1C CHCHD3 HTRA1 IL6 ATP5F1B IPO7 EEF1G DCD SLC25A11 ATP5F1A LAP3 AIFM1 AADAT TUBB NAPSA PAM16 RPL27A PIN1 DNAJB11 LTBP1 RCN2 ATP5PD KRT6A HSPA6 SUCLG1 CEACAM5 CHP1 RPN1 KRT14 KPNA2 CYP1A1 QPRT RPS4X VIM PDGFB EPRS1 TIMP1 HBA1 LDHB RPS12 NME2 IDO1 C1QC SLC25A5 SLC1A5 NAMPT ITGB1 EIF4A1 YWHAE SSR1 RPL23 IDO2 RUVBL1 GPI HSPD1 HSPA5 ACTG1 PSMD2 TUBB6 RPS3 NAP1L1 KRT2 UBB CDK1 SLIRP IGBP1 ATP1A1 IMMT VDAC1 CXCL8 RPLP1 COX5A PTEN EEF1A1 RCN1 CSNK1D SEC61B NME1 MLEC HSPA1A PHGDH CANX NAPRT TIMM8A SKP1 TNFRSF1A MRPL27 POR TIMM50 PGRMC1 PFN1 RPS27 PLG TCP1 MIA MYL12B RASD2 TUBB4A NDUFA5 CLTA TMED10 EGF CAD TP53 FOXR2 MUC1 COL4A1 TRIM72 CCT8 VAPB SLC12A1 CTTN TGFB1 BAG3 PPM1B MMP2 ST6GAL1 CTPS1 CPQ YAE1 RBP4 RPL13 STAT3 HNRNPF RPL12 FHL1 TFCP2 YWHAQ RPN2 ACTB HSPA9 KMO TIMM8B CIAO2B PDIA6 SERPINH1 ELOB ATP2A2 RPS2 GRN DNAJA2 PHB1 CTNNA1 ARCN1 APOC3 YWHAZ COPB2 IMPDH2 SEC22B ATXN10 ITGB6 RPLP0 IL1B TUBA3C CALM1 RPS13 VDAC2 CXCL10 PCOLCE2 DIS3 HSP90B1 HSP90AB1 CYC1 MCEE CSE1L KRT5 HSPB1 TXNDC5 MAN2A1 HNRNPK TNF RPLP2 ACAT1 TDO2 TIMM13 CCT3 H2BC12 KRT10 RUVBL2 KLK3 RPS18 TUBB2B HSP90AA1 BAIAP2 PCNA PHB2 ALB RPL19 RPL24 RPS24 EIF2S3 RBBP7 CALU PLAUR IRS4 KPNB1 S100A8 COPB1 DDB1 PSMC2 KRT16 H4C1 FN1 RPS11 TIMP2 GART KRT9 HSPA8 TRIM28 MAT2A S100A9 MMP3 CP ITGAV LTBP3 BTC EEF2 LRRC59 CDX2 LARS1 RPS6 PRDX1 TUFM RAB3GAP1

Column: 42004_2025_1531_MOESM5_ESM.xlsx-rPSL-Gene
Genes (359): LASP1 EIF3I LDHA EEF1A1 TUBA1C PGRMC1 GANAB HSPB1 HNRNPU ATP5F1B ENO1 KRT9 TUBA3C HADHA NSF IL1B HSP90B1 FHL1 TGFA ZNRD2 CDX2 BTC CXCL12 ITGB1 VAPB MARS1 MDH2 MCM7 S100A9 RPS3 CAPZA1 IDO2 PIN1 PSMD9 PSMD2 SLC25A5 P4HB KPNB1 MCM3 H2AC11 SPTAN1 USP7 QPRT YBX1 DARS1 ACTN1 MRPL27 KRT14 NDUFA5 KPNA2 IPO9 PSMA5 KRT20 ELOC TUBB2B NAMPT RPLP1 PTEN ITGAV SRPRB DYNLRB1 VPS4A SLC7A5 TIMP1 MYL12B DNAJB11 CXCL10 RPS10 CSNK1D KRT8 PFN1 UGGT1 RPS2 TRIP13 HMGB1 RUVBL1 SEMA3C RUVBL2 TDO2 EGF NME2 PSMD10 PA2G4 PAM16 TIMP2 AIMP2 PDIA3 G3BP2 TGFB1 TUBB6 KRT1 HGH1 SDF2L1 NUDT21 RBP4 MTHFD1 ATP1A1 EIF4A1 AKR1B10 APOC3 CALR MATR3 LAP3 HNRNPH1 CANX UBE2S TIMM8B ACTB YPEL3 IARS1 RPL27A NPM1 HRNR TIMM50 PDCD6 COL4A1 EEF1G ITGB6 ENO3 MUC1 HSPG2 FLNB RARS1 UBB HSPA9 MMP2 LRPPRC ELOB MMP3 RPS12 RPL12 HSPA8 AIFM1 ATP2A2 DIS3 MLEC KHSRP SLIRP PPP2CA CP FUBP1 KRT6A BSG PLAUR ALDOA LDHB VDAC1 BAIAP2 CDK1 MYCBP2 RTN4 MMP9 SSR1 G3BP1 MAGEA3 TNFRSF1A SERBP1 PKM VIM CEACAM5 NDUFS3 CIAO2B PRDX3 IL6 VEGFA PGRMC2 KMO UQCRC2 TUFM SLC1A5 CALM1 AADAT LTBP1 HSPA1L HACD3 IRS4 CCT2 HSP90AA1 C1QBP TES HNRNPA2B1 MIA QARS1 SERPINH1 RPL13 CCT3 SLC3A2 ALB PHB2 CLTC PPIA DNAJA1 BOLA2 RCN1 TIMM8A HSPA1A TUBB4B IMPDH2 ERP29 FLNA RPN1 RPS24 EIF3G MYL6 CPQ IGBP1 CSE1L CTPS1 CDC42 POR VDAC2 RPLP2 RANBP1 MRI1 PCNA TMED10 AIMP1 CHORDC1 TUBA1B G6PD CTTN KRT18 ACTN4 PRDX1 MYH9 TP53 COX5A CAD XPO1 CCT5 GART RBBP7 H4C1 TXNDC5 SLC25A6 EPRS1 RPL10 ARCN1 CHP1 COPB2 CHCHD3 NID1 PFKP COX5B ST6GAL1 RPS27 IDO1 KRT10 KRT2 RPS13 COL4A2 RPL17 FUS IPO7 MCEE ATP5PD YAE1 LOXL3 KYNU C1QC ZYX CYP1A1 RPL38 SSR4 PLEC SMARCC2 TRIM72 KRT5 COPE PPM1B RPL4 ACAT1 CYP1B1 NUP93 RCN2 TMEM109 RPS14 PDIA6 PDCD1 HNRNPF COPA LARS1 RPS11 ACTA2 PGK1 RAB3GAP1 STOML2 GALK1 RPS6 FASN UQCRC1 CPNE3 SFXN1 SKP1 SUCLG1 HSPD1 CTNNA1 ATP5F1A COMP FOXR2 TUBB KLK3 CXCL8 S100A8 CCT6A H2BC12 IDH2 CALU TIMM13 COX4I1 GAPDH PSMC1 CCT8 PCOLCE2 LTBP3 MAT2A VAPA DDB1 RDX GDI2 SSBP1 NAPSA HNRNPK HSPA5 LRRC59 RPS18 PLG TRIM28 RPL19 KRT16 TNF RPS20 YWHAE GRN GCN1 PHB1 FBLN1 PLIN3 RPL24 PHGDH EEF2 PSMC4 HSPE1 HTRA1 COPB1 ACTG1 FN1 PGAM1 DNAJA2 TFCP2 CNN3 IMMT BAG2 HNRNPA1 HSP90AB1 RPS4X PDGFB YWHAZ RPL23

Column: 42004_2025_1531_MOESM6_ESM.xlsx-Tissue_Biological-library-Gene_Name
Genes (23): IDO1 KYNU C1QC PLAUR PTEN S100A9 MMP2 CPQ CDX2 PFN1 ITGB6 TIMP1 S100A8 KRT20 ITGB1 TIMP2 TP53 QPRT MUC1 ITGAV CEACAM5 CYP1B1 MMP9

Column: 42004_2025_1531_MOESM7_ESM.xlsx-Cell_Biological-library-Gene_Name
Genes (19): ITGAV CYP1B1 TNFRSF1A IDO1 PLAUR KRT20 KYNU MUC1 ITGB1 QPRT S100A8 TIMP2 TP53 TIMP1 ITGB6 S100A9 CEACAM5 PTEN PFN1

Column: 42004_2025_1531_MOESM7_ESM.xlsx-Cell_Biological-rPSL-Gene_Name
Genes (41): KLK3 BTC S100A9 PFN1 ITGB1 PDGFB TIMP1 IDO1 MMP3 TDO2 IL6 TNFRSF1A CXCL12 PTEN C1QC CXCL10 TNF EGF AADAT ITGAV KRT20 CEACAM5 ITGB6 TGFA PLAUR CYP1B1 KYNU TP53 KMO CXCL8 S100A8 CPQ CYP1A1 MMP9 IL1B MMP2 IDO2 MIA CDX2 QPRT MUC1

Column: 42004_2025_1531_MOESM8_ESM.xlsx-Library_free_DIA-Gene_Name
Genes (23): PLAUR CYP1B1 CXCL8 IDO1 ITGAV C1QC CXCL12 ITGB1 CEACAM5 TIMP1 CXCL10 QPRT MUC1 KYNU S100A9 S100A8 MMP9 TP53 PFN1 MMP2 CPQ KRT20 ITGB6

Column: 42004_2025_1531_MOESM8_ESM.xlsx-Tissue_Biological-Library_DIA-Gene_Name; 42004_2025_1531_MOESM12_ESM.xlsx-CRC_biological-library_Log2PQ-Gene_Name
Genes (22): CPQ CYP1B1 MUC1 C1QC S100A8 S100A9 PLAUR TIMP2 KYNU QPRT CDX2 TIMP1 ITGB6 CEACAM5 PFN1 MMP2 ITGAV MMP9 ITGB1 KRT20 TP53 IDO1

Column: 42004_2025_1531_MOESM8_ESM.xlsx-rPSL_DIA-Gene_Name
Genes (39): ITGB1 KRT20 IL1B CYP1A1 ITGAV CDX2 KLK3 TNF PDGFB EGF CEACAM5 S100A8 QPRT TP53 AADAT IDO2 CXCL10 C1QC CPQ CXCL8 S100A9 ITGB6 PLAUR PFN1 TIMP2 KYNU MMP3 MUC1 MIA MMP2 CXCL12 IL6 TIMP1 MMP9 CYP1B1 TDO2 IDO1 KMO PTEN

Column: 42004_2025_1531_MOESM8_ESM.xlsx-Tissue_Biological-rPSL_DIA-Gene_Name
Genes (35): IDO1 CXCL8 EGF ITGAV CDX2 PDGFB PLAUR TDO2 KRT20 KMO CXCL12 PTEN TIMP2 KYNU CEACAM5 CPQ MMP9 TP53 MUC1 IL6 CYP1B1 S100A9 S100A8 ITGB1 MMP2 MMP3 CXCL10 AADAT CYP1A1 TIMP1 IDO2 C1QC KLK3 ITGB6 PFN1

Column: 42004_2025_1531_MOESM9_ESM.xlsx-Library-free_DIA-Gene_Name
Genes (17): MUC1 ITGAV QPRT S100A9 S100A8 CEACAM5 IDO1 PTEN ITGB1 PFN1 PLAUR KYNU KRT20 TIMP2 TIMP1 TP53 CDX2

Column: 42004_2025_1531_MOESM9_ESM.xlsx-Cell_Biological-library_DIA-Gene_Name
Genes (18): S100A8 S100A9 TP53 IDO1 PFN1 ITGB1 ITGAV MUC1 TNFRSF1A CEACAM5 PTEN CYP1B1 KYNU TIMP2 QPRT PLAUR TIMP1 KRT20

Column: 42004_2025_1531_MOESM9_ESM.xlsx-Cell_Biological-rPSL_DIA-Gene_Name
Genes (37): PLAUR ITGB1 PTEN CXCL8 KMO S100A8 ITGAV TDO2 MIA CXCL12 CYP1A1 MMP2 KYNU CYP1B1 KRT20 TIMP2 AADAT TIMP1 KLK3 PFN1 CEACAM5 TNF IDO1 ITGB6 CDX2 TNFRSF1A TP53 MMP9 QPRT S100A9 CPQ C1QC IDO2 MMP3 IL1B MUC1 IL6

Column: 42004_2025_1531_MOESM9_ESM.xlsx-rPSL_DIA-Gene_Name
Genes (39): IL1B PFN1 TIMP1 CXCL10 PDGFB TP53 C1QC MMP9 PTEN MMP2 CYP1A1 CXCL8 IDO2 CDX2 AADAT TDO2 CXCL12 CYP1B1 KYNU PLAUR CPQ S100A9 KMO ITGB6 ITGB1 TIMP2 S100A8 TNFRSF1A KLK3 MIA MUC1 IDO1 ITGAV MMP3 IL6 EGF KRT20 CEACAM5 QPRT

Column: 42004_2025_1531_MOESM10_ESM.xlsx-Tissue_Experiments-Protein
Genes (25): CEACAM5 ITGB1 S100A8 PLAUR C1QC QPRT CXCL10 CPQ KYNU ITGB6 MMP2 CYP1B1 KRT20 CXCL12 TIMP2 PFN1 TIMP1 CXCL8 MMP9 TP53 CDX2 IDO1 S100A9 ITGAV MUC1

Column: 42004_2025_1531_MOESM10_ESM.xlsx-Cell_Lysate_Experiments-Protein
Genes (19): CEACAM5 KRT20 ITGB1 CYP1B1 IDO1 MUC1 CDX2 QPRT PLAUR ITGAV TIMP1 PFN1 TP53 KYNU S100A9 PTEN TIMP2 S100A8 TNFRSF1A

Column: 42004_2025_1531_MOESM11_ESM.xlsx-Tissue-Unnamed_0; 42004_2025_1531_MOESM11_ESM.xlsx-Cell_Lysate-Unnamed_0
Genes (39): KLK3 S100A9 TP53 TDO2 AADAT MMP2 ITGB6 ITGAV TGFA TNF QPRT MMP9 CPQ TNFRSF1A BTC IDO1 EGF CYP1B1 KYNU S100A8 MMP3 CDX2 IDO2 IL6 IL1B KMO ITGB1 MUC1 PFN1 MIA KRT20 PDGFB CYP1A1 TIMP2 TIMP1 CEACAM5 PLAUR PTEN C1QC

Column: 42004_2025_1531_MOESM12_ESM.xlsx-CRC_rPSL_Log2PQ-Gene_Name
Genes (38): MMP2 CPQ KLK3 MMP9 CXCL8 QPRT AADAT TNF TIMP2 TIMP1 CDX2 IDO1 CXCL12 KYNU S100A8 IDO2 CXCL10 PFN1 PLAUR ITGB6 TDO2 MIA MUC1 TP53 ITGB1 S100A9 PTEN CEACAM5 MMP3 IL1B C1QC CYP1A1 KRT20 ITGAV KMO PDGFB IL6 EGF

Column: 42004_2025_1531_MOESM12_ESM.xlsx-BrCa_rPSL_Log2PQ-Gene_Name
Genes (35): PFN1 KMO IDO2 ITGB1 S100A8 CEACAM5 S100A9 KYNU QPRT CPQ ITGB6 IDO1 AADAT PLAUR TP53 IL1B KRT20 CXCL12 C1QC IL6 MMP3 MUC1 MMP9 CXCL8 TDO2 CYP1B1 ITGAV MIA CXCL10 TIMP1 MMP2 PTEN PDGFB TIMP2 EGF

Column: 42004_2025_1531_MOESM12_ESM.xlsx-CRC_biological-rPSL_Log2PQ-Gene_Name; 42004_2025_1531_MOESM14_ESM.xlsx-CRC_FoldChange-Proteins
Genes (33): CEACAM5 KRT20 CXCL10 TP53 IDO1 IL6 MMP9 MUC1 KYNU CYP1B1 CXCL12 KMO CYP1A1 S100A8 S100A9 MMP2 ITGB6 CPQ PFN1 PDGFB TDO2 TIMP1 C1QC AADAT CDX2 IDO2 TIMP2 MMP3 CXCL8 PTEN PLAUR ITGB1 ITGAV

Column: 42004_2025_1531_MOESM12_ESM.xlsx-BrCa_biological-rPSL_Log2PQ-Gene_Name; 42004_2025_1531_MOESM14_ESM.xlsx-BrCa_FoldChange-Proteins
Genes (32): KLK3 CEACAM5 TIMP1 AADAT CXCL10 S100A9 PFN1 PDGFB S100A8 TIMP2 CYP1B1 EGF CXCL12 MUC1 MMP3 MMP2 CXCL8 C1QC ITGB1 KMO ITGAV IDO1 CPQ MMP9 ITGB6 TP53 TDO2 PLAUR KYNU PTEN KRT20 IDO2

Column: 42004_2025_1531_MOESM12_ESM.xlsx-BrCa_biological-library_Log2PQ-Gene_Name
Genes (21): CDX2 TIMP2 IDO1 KRT20 S100A8 PLAUR C1QC ITGAV CYP1B1 MUC1 ITGB6 ITGB1 MMP2 PFN1 S100A9 CPQ MMP9 KYNU CEACAM5 TIMP1 TP53

Column: 42004_2025_1531_MOESM12_ESM.xlsx-CRC_Libfree_Log2PQ-Gene_Name
Genes (22): ITGAV S100A9 MMP9 CPQ S100A8 TIMP1 KRT20 QPRT MUC1 PFN1 CEACAM5 C1QC MMP2 ITGB1 IDO1 PLAUR CXCL8 ITGB6 CXCL12 TP53 KYNU CYP1B1

Column: 42004_2025_1531_MOESM12_ESM.xlsx-BrCa_Libfree_Log2PQ-Gene_Name
Genes (20): KYNU S100A9 PFN1 CXCL10 TP53 ITGB1 MMP2 ITGAV CYP1B1 ITGB6 PLAUR S100A8 IDO1 MUC1 TIMP1 CPQ MMP9 C1QC CEACAM5 CXCL12

Column: 42004_2025_1531_MOESM13_ESM.xlsx-SW480_Libraryfree_Log2PQ-Gene
Genes (14): KRT20 CDX2 KYNU PLAUR PFN1 ITGAV S100A8 QPRT ITGB1 TIMP1 TP53 IDO1 S100A9 TIMP2

Column: 42004_2025_1531_MOESM13_ESM.xlsx-SW480_Biologicallibrary_Log2PQ-Gene
Genes (11): TIMP2 TIMP1 PFN1 PLAUR TNFRSF1A ITGB1 CDX2 KRT20 QPRT TP53 ITGAV

Column: 42004_2025_1531_MOESM13_ESM.xlsx-SW480_BiologicalrPSL_Log2PQ-Gene
Genes (22): IDO1 ITGAV QPRT MMP2 PFN1 CPQ KRT20 IL6 TIMP1 IDO2 PLAUR TIMP2 CYP1A1 CDX2 PTEN TP53 AADAT IL1B TDO2 ITGB1 MMP3 C1QC

Column: 42004_2025_1531_MOESM13_ESM.xlsx-SW480_rPSL_Log2PQ-Gene
Genes (26): ITGAV MMP3 IL6 IDO2 AADAT PTEN KRT20 EGF KMO TP53 PLAUR CDX2 MMP2 C1QC TNFRSF1A IDO1 ITGB1 QPRT PFN1 CXCL12 S100A8 CYP1A1 TDO2 MIA IL1B TIMP2

Column: 42004_2025_1531_MOESM13_ESM.xlsx-SKBR3_Libraryfree_Log2PQ-Gene
Genes (12): S100A9 MUC1 S100A8 QPRT PFN1 ITGB1 IDO1 ITGAV KYNU PTEN TP53 KRT20

Column: 42004_2025_1531_MOESM13_ESM.xlsx-SKBR3_Biologicallibrary_Log2PQ-Gene
Genes (12): PFN1 TP53 KYNU PTEN QPRT CDX2 TNFRSF1A ITGB1 MUC1 IDO1 ITGAV KRT20

Column: 42004_2025_1531_MOESM13_ESM.xlsx-SKBR3_BiologicalrPSL_Log2PQ-Gene
Genes (23): KRT20 IDO1 ITGB6 IDO2 CYP1A1 TP53 ITGAV KLK3 CYP1B1 PTEN PFN1 MMP2 MUC1 IL6 S100A9 AADAT TDO2 KYNU KMO QPRT CDX2 IL1B ITGB1

Column: 42004_2025_1531_MOESM13_ESM.xlsx-SKBR3_rPSL_Log2PQ-Gene
Genes (29): MMP2 IDO1 ITGAV KLK3 ITGB1 EGF KYNU IL1B MUC1 PTEN MIA S100A8 TP53 IL6 MMP9 QPRT C1QC KRT20 AADAT KMO IDO2 CXCL12 TDO2 S100A9 CPQ PFN1 CYP1A1 TNFRSF1A MMP3

Column: 42004_2025_1531_MOESM13_ESM.xlsx-MCF7_Libraryfree_Log2PQ-Gene
Genes (10): KRT20 KYNU ITGAV S100A9 MUC1 TP53 PFN1 ITGB1 PTEN IDO1

Column: 42004_2025_1531_MOESM13_ESM.xlsx-MCF7_Biologicallibrary_Log2PQ-Gene
Genes (11): KRT20 ITGAV MUC1 QPRT TNFRSF1A IDO1 TP53 PTEN ITGB1 PFN1 KYNU

Column: 42004_2025_1531_MOESM13_ESM.xlsx-MCF7_BiologicalrPSL_Log2PQ-Gene
Genes (19): ITGB1 MUC1 IDO2 PFN1 KLK3 AADAT CYP1A1 TDO2 PTEN CPQ TP53 MMP2 IDO1 IL1B KMO KRT20 KYNU ITGAV C1QC

Column: 42004_2025_1531_MOESM13_ESM.xlsx-MCF7_rPSL_Log2PQ-Gene
Genes (28): PFN1 KYNU TNFRSF1A KMO PTEN IL6 MMP9 KRT20 IDO2 QPRT S100A8 ITGAV CYP1A1 CXCL12 CEACAM5 MIA C1QC ITGB1 MUC1 IL1B TP53 MMP3 MMP2 AADAT IDO1 TDO2 EGF CPQ

Column: 42004_2025_1531_MOESM13_ESM.xlsx-HT29_Libraryfree_Log2PQ-Gene
Genes (11): IDO1 PLAUR S100A8 ITGAV TP53 TIMP1 ITGB1 MUC1 PFN1 KRT20 KYNU

Column: 42004_2025_1531_MOESM13_ESM.xlsx-HT29_BiologicalLibrary_Log2PQ-Gene
Genes (11): IDO1 ITGB1 MUC1 TNFRSF1A CYP1B1 TP53 PLAUR PFN1 QPRT KRT20 ITGAV

Column: 42004_2025_1531_MOESM13_ESM.xlsx-HT29_BiologicalrPSL_Log2PQ-Gene
Genes (18): IL1B MMP2 IL6 PLAUR IDO1 CPQ CYP1B1 ITGB1 TP53 IDO2 AADAT MUC1 ITGB6 TDO2 KLK3 KRT20 ITGAV PFN1

Column: 42004_2025_1531_MOESM13_ESM.xlsx-HT29_rPSL_LogPQ-Gene
Genes (29): MUC1 MMP2 PFN1 CXCL12 KLK3 CEACAM5 KRT20 MMP3 IDO1 S100A8 IL6 TNFRSF1A PLAUR MMP9 TDO2 TP53 QPRT MIA IDO2 C1QC ITGB1 ITGAV AADAT IL1B CPQ CYP1A1 CDX2 KMO S100A9

Column: 42004_2025_1531_MOESM13_ESM.xlsx-231_Libraryfree_Log2PQ-Gene
Genes (12): TIMP2 KYNU ITGB1 KRT20 IDO1 ITGAV TP53 MUC1 PFN1 PTEN TIMP1 PLAUR

Column: 42004_2025_1531_MOESM13_ESM.xlsx-231_BiologicalLibrary_Log2PQ-Gene
Genes (15): TIMP1 ITGAV TNFRSF1A TIMP2 PLAUR CYP1B1 KRT20 IDO1 QPRT TP53 MUC1 ITGB1 PTEN PFN1 KYNU

Column: 42004_2025_1531_MOESM13_ESM.xlsx-231_BiologicalrPSL_Log2PQ-Gene
Genes (21): TP53 KLK3 TDO2 TIMP2 S100A9 IL1B IDO1 MMP3 ITGAV MUC1 CPQ KYNU AADAT CYP1B1 ITGB1 TIMP1 PLAUR PFN1 IDO2 PTEN IL6

Column: 42004_2025_1531_MOESM13_ESM.xlsx-231_rPSL_Log2PQ-Gene
Genes (32): MMP9 QPRT IDO1 MMP2 S100A9 AADAT PFN1 CXCL12 TIMP2 PTEN IL6 TDO2 EGF ITGB1 KRT20 MIA PLAUR KMO MUC1 CDX2 C1QC S100A8 MMP3 IL1B KYNU TIMP1 CYP1A1 TP53 ITGAV TNFRSF1A IDO2 KLK3

Column: 42004_2025_1531_MOESM15_ESM.xlsx-Sheet_1-Protein
Genes (29): MMP2 ITGB1 TIMP2 ITGAV PFN1 ITGB6 KRT20 TIMP1 TDO2 IL1B CDX2 IDO2 C1QC TP53 QPRT IDO1 KYNU KLK3 KMO CPQ CYP1A1 PLAUR CYP1B1 IL6 MUC1 PTEN AADAT MMP3 S100A9
